Paper: PMC13781796
Gene lists read by software from the paper's tables and supplementary files (Rummagene). Names were converted to human gene symbols, whatever the organism studied; row order is not kept.

Column: v1.xml-Table_1a-Antibody_Probe
Genes (11): FOLR1, PAX8, CDKN2A, CD274, MSH6, WT1, PMS2, ERBB2, MLH1, MSH2, TP53

Column: v1.xml-Table_1b-Biomarker
Genes (16): NRAS, CDK12, PIK3CA, BRAF, FGFR3, BRCA2, KRAS, BRCA1, RAD51C, RET, ARID1A, TP53, ATM, CCNE1, RAD51D, TBCE
